Paper: PMC13616925
Source: Rummagene, which extracts columns of genes from supplementary tables. Genes are given as human symbols even where the study used another organism, and not in the table's order.

Column: 42003_2026_10456_MOESM6_ESM.xlsx-BPK026_PAT_D2_vs_noPAT_-_up-name
Genes (20): EIF4E, EXOSC4, EXOSC5, GSX1, NXF1, POLR1C, POLR2B, POLR3K, PPP3R1, PSMD14, RAB21, RAB4A, RAB5B, RACK1, RPL11, RPL18, RPL32, RPL36A, RPS25, RPS6
